Paper: PMC8042097 (part 4 of 5)
Gene lists read by software from the paper's tables and supplementary files (Rummagene). Names were converted to human gene symbols, whatever the organism studied; row order is not kept.

Column: 41467_2021_22225_MOESM5_ESM.xlsx-Sheet1-Unnamed_73
Caption: in vivo (Fig. 1b, c, Supplementary Fig. 1a–e, Supplementary Table 1 and Supplementary data 1–**3**)  Supplementary Data 3
Genes (13): BIRC5, CNIH3, LRATD2, SMOC1, SLC25A45, MX1, IFITM1, LTBP1, GPC4, CHRNB2, CPOX, F3, SEMA4C

Column: 41467_2021_22225_MOESM5_ESM.xlsx-Sheet1-Unnamed_74
Caption: in vivo (Fig. 1b, c, Supplementary Fig. 1a–e, Supplementary Table 1 and Supplementary data 1–**3**)  Supplementary Data 3
Genes (13): PLEKHO1, DBN1, IFITM3, KLHL4, C12orf75, CNTN3, CAV1, FANCB, FADS2, ITIH3, ZDHHC2, TPRN, KIF19

Column: 41467_2021_22225_MOESM5_ESM.xlsx-Sheet1-Unnamed_75
Caption: in vivo (Fig. 1b, c, Supplementary Fig. 1a–e, Supplementary Table 1 and Supplementary data 1–**3**)  Supplementary Data 3
Genes (12): SLC48A1, PLCL1, PBK, SLC38A12, PRMT8, GSTT2B, CNTN4, FERMT1, ADAMTSL4, AMER2, FBXO32, EPHX2

Column: 41467_2021_22225_MOESM5_ESM.xlsx-Sheet1-Unnamed_76
Caption: in vivo (Fig. 1b, c, Supplementary Fig. 1a–e, Supplementary Table 1 and Supplementary data 1–**3**)  Supplementary Data 3
Genes (13): CNTNAP1, ISLR2, TREM2, DHRS3, TP53INP2, NFE2L3, FAM167A, FOLH1, GSTT2, SPAG1, EML1, CACNA1D, LINGO2

Column: 41467_2021_22225_MOESM5_ESM.xlsx-Sheet1-Unnamed_77
Caption: in vivo (Fig. 1b, c, Supplementary Fig. 1a–e, Supplementary Table 1 and Supplementary data 1–**3**)  Supplementary Data 3
Genes (12): COCH, CNTFR, RHOB, CFP, FRRS1, CDC42EP2, ELOVL6, MYD88, FAM171A1, MAP3K8, PAQR9, BMP4

Column: 41467_2021_22225_MOESM5_ESM.xlsx-Sheet1-Unnamed_78
Caption: in vivo (Fig. 1b, c, Supplementary Fig. 1a–e, Supplementary Table 1 and Supplementary data 1–**3**)  Supplementary Data 3
Genes (12): FOXO4, PGPEP1, FAM184A, RASD2, COL21A1, CALB2, SLC35F4, TF, PAMR1, DENND2A, SGK1, WNT3

Column: 41467_2021_22225_MOESM5_ESM.xlsx-Sheet1-Unnamed_79
Caption: in vivo (Fig. 1b, c, Supplementary Fig. 1a–e, Supplementary Table 1 and Supplementary data 1–**3**)  Supplementary Data 3
Genes (13): MATN2, CDK18, ID4, FCGR2C, USP31, BRINP2, PCP4L1, LRRC3B, MXRA8, FRMD5, EPHB1, DNASE2, CPLX2

Column: 41467_2021_22225_MOESM5_ESM.xlsx-Sheet1-Unnamed_80
Caption: in vivo (Fig. 1b, c, Supplementary Fig. 1a–e, Supplementary Table 1 and Supplementary data 1–**3**)  Supplementary Data 3
Genes (13): FCGR2A, KCNA4, SFTPC, ELAVL4, GAL3ST4, BRINP3, GABRQ, CPNE4, NRG1, SGK2, SDC2, GLTP, FCGR2C

Column: 41467_2021_22225_MOESM5_ESM.xlsx-Sheet1-Unnamed_81
Caption: in vivo (Fig. 1b, c, Supplementary Fig. 1a–e, Supplementary Table 1 and Supplementary data 1–**3**)  Supplementary Data 3
Genes (13): GJB1, EFNB3, CRABP1, CD82, ARSG, FCGR2B, TRIM59, GMIP, FAT1, KCNJ16, HS6ST2, FCGR2A, RFX4

Column: 41467_2021_22225_MOESM5_ESM.xlsx-Sheet1-Unnamed_82
Caption: in vivo (Fig. 1b, c, Supplementary Fig. 1a–e, Supplementary Table 1 and Supplementary data 1–**3**)  Supplementary Data 3
Genes (13): GLIPR2, MTAP, FCGR2B, FAT3, CNTN2, CRH, RNPC3, PAOX, CNP, PEG3, UHRF1, ACVRL1, PDE8B

Column: 41467_2021_22225_MOESM5_ESM.xlsx-Sheet1-Unnamed_83
Caption: in vivo (Fig. 1b, c, Supplementary Fig. 1a–e, Supplementary Table 1 and Supplementary data 1–**3**)  Supplementary Data 3
Genes (13): CKMT1A, DHX37, SMAD7, GPC6, NUSAP1, MEGF10, CHD5, ABCA1, CSMD1, FBXL7, GSS, SELPLG, CDR2

Column: 41467_2021_22225_MOESM5_ESM.xlsx-Sheet1-Unnamed_84
Caption: in vivo (Fig. 1b, c, Supplementary Fig. 1a–e, Supplementary Table 1 and Supplementary data 1–**3**)  Supplementary Data 3
Genes (13): NFKBIE, DPYD, FEZF2, PFKP, PAX6, GPD1, SBNO2, COL1A1, GAS7, FBXO2, C10orf90, KIAA1549, CXXC4

Column: 41467_2021_22225_MOESM5_ESM.xlsx-Sheet1-Unnamed_85
Caption: in vivo (Fig. 1b, c, Supplementary Fig. 1a–e, Supplementary Table 1 and Supplementary data 1–**3**)  Supplementary Data 3
Genes (13): ABCB4, GPR17, PCSK5, COL1A2, RTKN, SH3BP1, CYP2C8, CDKN1A, LAG3, SP7, FGF2, COBL, HAPLN2

Column: 41467_2021_22225_MOESM5_ESM.xlsx-Sheet1-Unnamed_86
Caption: in vivo (Fig. 1b, c, Supplementary Fig. 1a–e, Supplementary Table 1 and Supplementary data 1–**3**)  Supplementary Data 3
Genes (13): CLDN11, E2F8, TMEM125, RFC3, CDH7, GPR37, MAST1, FGFR3, MERTK, TGM2, RBKS, CYTH4, DCC

Column: 41467_2021_22225_MOESM5_ESM.xlsx-Sheet1-Unnamed_87
Caption: in vivo (Fig. 1b, c, Supplementary Fig. 1a–e, Supplementary Table 1 and Supplementary data 1–**3**)  Supplementary Data 3
Genes (13): MBP, NPHP3, NR2F2, KHDRBS2, GPR62, USP53, CXCL12, C1orf116, FIBIN, PLK4, DCX, LGALS13, GK5

Column: 41467_2021_22225_MOESM5_ESM.xlsx-Sheet1-Unnamed_88
Caption: in vivo (Fig. 1b, c, Supplementary Fig. 1a–e, Supplementary Table 1 and Supplementary data 1–**3**)  Supplementary Data 3
Genes (12): OPALIN, TRIM67, LGALS16, FGF11, CTBP2, PLP1, CDKN2B, FJX1, SLC22A5, GPSM2, PLAT, DIRAS1

Column: 41467_2021_22225_MOESM5_ESM.xlsx-Sheet1-Unnamed_89
Caption: in vivo (Fig. 1b, c, Supplementary Fig. 1a–e, Supplementary Table 1 and Supplementary data 1–**3**)  Supplementary Data 3
Genes (13): GREB1L, BCAS1, AURKA, FMN2, ELAVL2, INTS6, DIRAS3, NOL3, ID3, DACH1, NEK6, TRNT1, LGALS14

Column: 41467_2021_22225_MOESM5_ESM.xlsx-Sheet1-Unnamed_90
Caption: in vivo (Fig. 1b, c, Supplementary Fig. 1a–e, Supplementary Table 1 and Supplementary data 1–**3**)  Supplementary Data 3
Genes (12): GRM5, SIRT2, GREM1, BHLHE22, ERMN, DLG3, DLL3, CHD7, PRMT2IP, TNNI1, SCN3A, FOXG1

Column: 41467_2021_22225_MOESM5_ESM.xlsx-Sheet1-Unnamed_91
Caption: in vivo (Fig. 1b, c, Supplementary Fig. 1a–e, Supplementary Table 1 and Supplementary data 1–**3**)  Supplementary Data 3
Genes (13): COL19A1, SHC4, DDX3Y, PRRT2, DLX1, ARHGEF4, CDYL, POFUT3, HAPLN2, NIPAL4, PHKG1, GPR37, ZWILCH

Column: 41467_2021_22225_MOESM5_ESM.xlsx-Sheet1-Unnamed_92
Caption: in vivo (Fig. 1b, c, Supplementary Fig. 1a–e, Supplementary Table 1 and Supplementary data 1–**3**)  Supplementary Data 3
Genes (13): FUT9, ITGB3, PDE1A, DPP10, HARBI1, GALNT6, DNAH14, SLC27A1, COL6A2, HTRA3, MAL, EMP2, GRM4

Column: 41467_2021_22225_MOESM5_ESM.xlsx-Sheet1-Unnamed_93
Caption: in vivo (Fig. 1b, c, Supplementary Fig. 1a–e, Supplementary Table 1 and Supplementary data 1–**3**)  Supplementary Data 3
Genes (13): MCM5, DNM1, RGS3, MMP14, PLEKHG3, S100A3, GABBR1, APOD, MMP24, YAP1, ADAMTSL4, FZD6, HAS2

Column: 41467_2021_22225_MOESM5_ESM.xlsx-Sheet1-Unnamed_94
Caption: in vivo (Fig. 1b, c, Supplementary Fig. 1a–e, Supplementary Table 1 and Supplementary data 1–**3**)  Supplementary Data 3
Genes (13): SLC27A3, TGFB1, GPR39, DOK6, NEDD4L, CPM, GABRA2, JAG2, CSRP1, MOG, AIFM3, HHIP, FGFR3

Column: 41467_2021_22225_MOESM5_ESM.xlsx-Sheet1-Unnamed_95
Caption: in vivo (Fig. 1b, c, Supplementary Fig. 1a–e, Supplementary Table 1 and Supplementary data 1–**3**)  Supplementary Data 3
Genes (12): DLC1, GABRB1, STK32B, DLL3, RFTN1, KCNMA1, PYCR1, CCDC13, SLC13A3, HIP1, SLAIN1, RILPL1

Column: 41467_2021_22225_MOESM5_ESM.xlsx-Sheet1-Unnamed_96
Caption: in vivo (Fig. 1b, c, Supplementary Fig. 1a–e, Supplementary Table 1 and Supplementary data 1–**3**)  Supplementary Data 3
Genes (13): WNT7A, WIPF3, ITIH3, INSC, CENPA, NID2, KLHL2, DRD1, CASQ1, GABRG1, C1QL1, HLA-DRB3, GRIN2D

Column: 41467_2021_22225_MOESM5_ESM.xlsx-Sheet1-Unnamed_97
Caption: in vivo (Fig. 1b, c, Supplementary Fig. 1a–e, Supplementary Table 1 and Supplementary data 1–**3**)  Supplementary Data 3
Genes (13): DRP2, HLA-DRB5, MT3, GCSH, NHERF2, RCBTB1, OAF, DUSP14, ANO4, RAB3IL1, ENDOD1, PTPRJ, ZIC1

Column: 41467_2021_22225_MOESM5_ESM.xlsx-Sheet1-Unnamed_98
Caption: in vivo (Fig. 1b, c, Supplementary Fig. 1a–e, Supplementary Table 1 and Supplementary data 1–**3**)  Supplementary Data 3
Genes (13): AGPAT4, MEIS1, LIMD2, ENTPD7, GABRG2, CARNS1, ECE2, GNG2, SOX9, HMSD, LGALS1, MGAT5B, GFRA1

Column: 41467_2021_22225_MOESM5_ESM.xlsx-Sheet1-Unnamed_99
Caption: in vivo (Fig. 1b, c, Supplementary Fig. 1a–e, Supplementary Table 1 and Supplementary data 1–**3**)  Supplementary Data 3
Genes (12): FCER1G, CDCA3, QDPR, FBXO36, PADI2, C16orf89, ID4, EFNB3, ZCCHC12, GJB6, GDPD2, CYB5D2

Column: 41467_2021_22225_MOESM5_ESM.xlsx-Sheet1-Unnamed_100
Caption: in vivo (Fig. 1b, c, Supplementary Fig. 1a–e, Supplementary Table 1 and Supplementary data 1–**3**)  Supplementary Data 3
Genes (13): LDLRAP1, ZCCHC18, APOLD1, GPAM, HOXD1, DBNDD2, KNDC1, ELAVL2, ECT2, PCDHB5, HHATL, UCP2, SCOC

Column: 41467_2021_22225_MOESM5_ESM.xlsx-Sheet1-Unnamed_101
Caption: in vivo (Fig. 1b, c, Supplementary Fig. 1a–e, Supplementary Table 1 and Supplementary data 1–**3**)  Supplementary Data 3
Genes (13): HSPB6, LMTK1, SH2B3, TMEM45A, EPB41L4B, SLC16A3, PLEKHA1, CLDN14, GABRA4, GPC5, PLAAT1, SUSD5, CACNA1B

Column: 41467_2021_22225_MOESM5_ESM.xlsx-Sheet1-Unnamed_102
Caption: in vivo (Fig. 1b, c, Supplementary Fig. 1a–e, Supplementary Table 1 and Supplementary data 1–**3**)  Supplementary Data 3
Genes (13): ITIH5, SULF1, CNTNAP2, FMNL3, LONRF1, CDKL2, SLC45A3, ADGRA3, HSD11B1, EN2, PRKG2, EPHA3, STMN4

Column: 41467_2021_22225_MOESM5_ESM.xlsx-Sheet1-Unnamed_103
Caption: in vivo (Fig. 1b, c, Supplementary Fig. 1a–e, Supplementary Table 1 and Supplementary data 1–**3**)  Supplementary Data 3
Genes (13): GPR19, EPHA5, GSN, SLC6A15, HSD17B3, APOD, IL1A, CTSK, FARS2, PLAGL2, TBR1, DPYD, NPM3

Column: 41467_2021_22225_MOESM5_ESM.xlsx-Sheet1-Unnamed_104
Caption: in vivo (Fig. 1b, c, Supplementary Fig. 1a–e, Supplementary Table 1 and Supplementary data 1–**3**)  Supplementary Data 3
Genes (13): EPHA6, HMSD, GRTP1, SYTL2, ACHE, NKX6-2, ENTPD1, PUS7, FTL, GRIK1, IP6K3, TMEM108, GPR37L1

Column: 41467_2021_22225_MOESM5_ESM.xlsx-Sheet1-Unnamed_105
Caption: in vivo (Fig. 1b, c, Supplementary Fig. 1a–e, Supplementary Table 1 and Supplementary data 1–**3**)  Supplementary Data 3
Genes (13): GLT1D1, NRIP3, LAPTM5, ADGRV1, ESYT1, EPHA7, SSTR1, NFASC, CD40, BAG3, ITGA2, BRCA1, GJC2

Column: 41467_2021_22225_MOESM5_ESM.xlsx-Sheet1-Unnamed_106
Caption: in vivo (Fig. 1b, c, Supplementary Fig. 1a–e, Supplementary Table 1 and Supplementary data 1–**3**)  Supplementary Data 3
Genes (13): KCNH8, DAAM1, DUSP5, GHR, SLA, PHOSPHO1, RGS11, ST3GAL6, GPT2, DEPDC1B, ACOT7, EPHX4, CCNB2

Column: 41467_2021_22225_MOESM5_ESM.xlsx-Sheet1-Unnamed_107
Caption: in vivo (Fig. 1b, c, Supplementary Fig. 1a–e, Supplementary Table 1 and Supplementary data 1–**3**)  Supplementary Data 3
Genes (13): KCNJ2, GRM3, NCKAP1L, PTPRM, PNPO, ACY3, CCNK, ADAMTS3, MAP6D1, H3C13, SPATA13, EXO1, PPARGC1A

Column: 41467_2021_22225_MOESM5_ESM.xlsx-Sheet1-Unnamed_108
Caption: in vivo (Fig. 1b, c, Supplementary Fig. 1a–e, Supplementary Table 1 and Supplementary data 1–**3**)  Supplementary Data 3
Genes (13): CASR, MTA3, SKAP2, EYA4, VGF, SYT5, PSTPIP2, TNR, KCNK10, ANKRD29, SLC15A3, GSTM5, EGFL7

Column: 41467_2021_22225_MOESM5_ESM.xlsx-Sheet1-Unnamed_109
Caption: in vivo (Fig. 1b, c, Supplementary Fig. 1a–e, Supplementary Table 1 and Supplementary data 1–**3**)  Supplementary Data 3
Genes (13): OLIG2, HS3ST2, COL11A2, FAAH2, GPR161, GJB6, KIF1C, PTPN21, TMEM119, NPB, STMN2, TBC1D9B, HEPACAM

Column: 41467_2021_22225_MOESM5_ESM.xlsx-Sheet1-Unnamed_110
Caption: in vivo (Fig. 1b, c, Supplementary Fig. 1a–e, Supplementary Table 1 and Supplementary data 1–**3**)  Supplementary Data 3
Genes (12): SH3RF1, KCNT1, TMCC2, KCNE5, HEPH, KCNA1, GCA, KIF6, PCDHA4, GPR34, ASPA, KCTD14

Column: 41467_2021_22225_MOESM5_ESM.xlsx-Sheet1-Unnamed_111
Caption: in vivo (Fig. 1b, c, Supplementary Fig. 1a–e, Supplementary Table 1 and Supplementary data 1–**3**)  Supplementary Data 3
Genes (13): KLHL4, HHATL, CA10, RFTN2, FAM135B, UST, EGR3, SCCPDH, NXPH1, TPX2, CTH, SYNJ2, SH3TC2

Column: 41467_2021_22225_MOESM5_ESM.xlsx-Sheet1-Unnamed_112
Caption: in vivo (Fig. 1b, c, Supplementary Fig. 1a–e, Supplementary Table 1 and Supplementary data 1–**3**)  Supplementary Data 3
Genes (13): TNC, FOXO6, ARHGEF17, FIGNL1, HSD17B6, NALF1, KLK6, CRYL1, HAPLN4, FEZ1, CLDN11, GJB1, POU3F1

Column: 41467_2021_22225_MOESM5_ESM.xlsx-Sheet1-Unnamed_113
Caption: in vivo (Fig. 1b, c, Supplementary Fig. 1a–e, Supplementary Table 1 and Supplementary data 1–**3**)  Supplementary Data 3
Genes (13): GABRA1, PRKCQ, PLEKHH1, PEX2, KLRC2, ABCA2, FJX1, SYNE2, COMTD1, ELOVL2, HSPB8, FAM162B, DPYSL5

Column: 41467_2021_22225_MOESM5_ESM.xlsx-Sheet1-Unnamed_114
Caption: in vivo (Fig. 1b, c, Supplementary Fig. 1a–e, Supplementary Table 1 and Supplementary data 1–**3**)  Supplementary Data 3
Genes (12): FAM174B, PRKD2, PACSIN1, NPAS4, MBOAT1, KLRC3, KLK6, GPX3, CTSH, TMEM129, GSTP1, ID4

Column: 41467_2021_22225_MOESM5_ESM.xlsx-Sheet1-Unnamed_115
Caption: in vivo (Fig. 1b, c, Supplementary Fig. 1a–e, Supplementary Table 1 and Supplementary data 1–**3**)  Supplementary Data 3
Genes (12): HTR3A, RACGAP1, PARVG, ALPL, RSF1, ISLR, H2AC19, NPR2, KLRC4, CFAP144, KIF5A, IDH2

Column: 41467_2021_22225_MOESM5_ESM.xlsx-Sheet1-Unnamed_116
Caption: in vivo (Fig. 1b, c, Supplementary Fig. 1a–e, Supplementary Table 1 and Supplementary data 1–**3**)  Supplementary Data 3
Genes (11): CRYAB, PNPLA7, KCNT2, ATP2B2, CCSER1, TMEM144, ARHGAP29, CDC42EP3, IL17D, LACC1, TMOD1

Column: 41467_2021_22225_MOESM5_ESM.xlsx-Sheet1-Unnamed_117
Caption: in vivo (Fig. 1b, c, Supplementary Fig. 1a–e, Supplementary Table 1 and Supplementary data 1–**3**)  Supplementary Data 3
Genes (12): TSPAN2, UNG, RIPOR2, USP25, LAYN, ISYNA1, NR2E1, PHYHD1, IL17RB, GNG8, NT5DC2, PDGFB

Column: 41467_2021_22225_MOESM5_ESM.xlsx-Sheet1-Unnamed_118
Caption: in vivo (Fig. 1b, c, Supplementary Fig. 1a–e, Supplementary Table 1 and Supplementary data 1–**3**)  Supplementary Data 3
Genes (12): NDRG1, KCNC1, INPP5D, LDB3, CNTN3, DMRTA2, TMEM130, LRATD1, DIRAS1, IGSF1, INTU, BUB1

Column: 41467_2021_22225_MOESM5_ESM.xlsx-Sheet1-Unnamed_119
Caption: in vivo (Fig. 1b, c, Supplementary Fig. 1a–e, Supplementary Table 1 and Supplementary data 1–**3**)  Supplementary Data 3
Genes (11): CCDC25, GRM3, CHRM1, SHC4, STK32A, LGI3, DRC11, SCARA3, FAXC, GNA12, TMEM63C

Column: 41467_2021_22225_MOESM5_ESM.xlsx-Sheet1-Unnamed_120
Caption: in vivo (Fig. 1b, c, Supplementary Fig. 1a–e, Supplementary Table 1 and Supplementary data 1–**3**)  Supplementary Data 3
Genes (11): FMO1, ADAMTS6, FMNL1, IQCK, FBLN7, LGR5, ACSL6, ZNF579, CNR1, LDB3, SLC32A1

Column: 41467_2021_22225_MOESM5_ESM.xlsx-Sheet1-Unnamed_121
Caption: in vivo (Fig. 1b, c, Supplementary Fig. 1a–e, Supplementary Table 1 and Supplementary data 1–**3**)  Supplementary Data 3
Genes (10): ITGB8, TMIE, TMEM182, NUPR1, GRB10, FBXO16, CNTN4, SLC7A8, ASPM, MTHFD2

Column: 41467_2021_22225_MOESM5_ESM.xlsx-Sheet1-Unnamed_122
Caption: in vivo (Fig. 1b, c, Supplementary Fig. 1a–e, Supplementary Table 1 and Supplementary data 1–**3**)  Supplementary Data 3
Genes (11): SYNE3, DSCAML1, ITPKB, MATN4, CDH4, EGFLAM, EGR2, PDLIM7, HSPB1, FGF13, ZNF691

Column: 41467_2021_22225_MOESM5_ESM.xlsx-Sheet1-Unnamed_123
Caption: in vivo (Fig. 1b, c, Supplementary Fig. 1a–e, Supplementary Table 1 and Supplementary data 1–**3**)  Supplementary Data 3
Genes (9): ESPL1, TGFBR2, SYN3, BMF, LY86, ZSWIM6, FZD1, ANOS1, RGS20

Column: 41467_2021_22225_MOESM5_ESM.xlsx-Sheet1-Unnamed_124
Caption: in vivo (Fig. 1b, c, Supplementary Fig. 1a–e, Supplementary Table 1 and Supplementary data 1–**3**)  Supplementary Data 3
Genes (10): GALNT13, RNF43, PTGES, PODXL, BAALC, KCNA2, TCF7, FGD3, FAH, FNDC5

Column: 41467_2021_22225_MOESM5_ESM.xlsx-Sheet1-Unnamed_125
Caption: in vivo (Fig. 1b, c, Supplementary Fig. 1a–e, Supplementary Table 1 and Supplementary data 1–**3**)  Supplementary Data 3
Genes (10): CLSTN2, RXRG, RAVER2, XRCC3, KCNIP2, PTER, RPS6KA1, MYO10, RAMP3, FNDC9

Column: 41467_2021_22225_MOESM5_ESM.xlsx-Sheet1-Unnamed_126
Caption: in vivo (Fig. 1b, c, Supplementary Fig. 1a–e, Supplementary Table 1 and Supplementary data 1–**3**)  Supplementary Data 3
Genes (9): AIFM3, KCNJ16, CSF1R, CD59, TRIM47, FSTL5, TMEM119, NODAL, PPP1R3E

Column: 41467_2021_22225_MOESM5_ESM.xlsx-Sheet1-Unnamed_127
Caption: in vivo (Fig. 1b, c, Supplementary Fig. 1a–e, Supplementary Table 1 and Supplementary data 1–**3**)  Supplementary Data 3
Genes (10): KCNN3, IL4R, GABRA4, FGF7, PRKAR2B, CCND2, PLA2G15, ALDH1A2, ASXL3, RESP18

Column: 41467_2021_22225_MOESM5_ESM.xlsx-Sheet1-Unnamed_128
Caption: in vivo (Fig. 1b, c, Supplementary Fig. 1a–e, Supplementary Table 1 and Supplementary data 1–**3**)  Supplementary Data 3
Genes (10): NXPH1, DOK4, GALNTL6, RTN4RL1, LDLR, CD14, ST6GALNAC4, KIAA0319, TLE6, B4GALT4

Column: 41467_2021_22225_MOESM5_ESM.xlsx-Sheet1-Unnamed_129
Caption: in vivo (Fig. 1b, c, Supplementary Fig. 1a–e, Supplementary Table 1 and Supplementary data 1–**3**)  Supplementary Data 3
Genes (10): FNDC3B, ADAMTS4, MYORG, LRRTM1, GDAP1L1, PDE3B, ICAM1, H3C1, MEOX1, CYGB

Column: 41467_2021_22225_MOESM5_ESM.xlsx-Sheet1-Unnamed_130
Caption: in vivo (Fig. 1b, c, Supplementary Fig. 1a–e, Supplementary Table 1 and Supplementary data 1–**3**)  Supplementary Data 3
Genes (10): BUB1B, RIMS3, CYP2D6, CHN2, KIAA1671, GLRA2, STX3, CCND2, STXBP6, KCNK1

Column: 41467_2021_22225_MOESM5_ESM.xlsx-Sheet1-Unnamed_131
Caption: in vivo (Fig. 1b, c, Supplementary Fig. 1a–e, Supplementary Table 1 and Supplementary data 1–**3**)  Supplementary Data 3
Genes (10): VSTM2L, LRFN2, BOK, POU3F2, RARRES2, FKBPL, SRD5A1, BUB1B-PAK6, KLF15, GLT8D2

Column: 41467_2021_22225_MOESM5_ESM.xlsx-Sheet1-Unnamed_132
Caption: in vivo (Fig. 1b, c, Supplementary Fig. 1a–e, Supplementary Table 1 and Supplementary data 1–**3**)  Supplementary Data 3
Genes (10): SPOCK1, CHRNA4, GNG4, CYP26B1, KLHL32, CKAP2L, MAFB, HINT3, ITGB4, ZFP36L1

Column: 41467_2021_22225_MOESM5_ESM.xlsx-Sheet1-Unnamed_133
Caption: in vivo (Fig. 1b, c, Supplementary Fig. 1a–e, Supplementary Table 1 and Supplementary data 1–**3**)  Supplementary Data 3
Genes (10): GAS7, ITGA7, HIVEP3, SH3BP2, SOX11, GPLD1, KCNF1, LGI1, TPRKB, PGCKA1

Column: 41467_2021_22225_MOESM5_ESM.xlsx-Sheet1-Unnamed_134
Caption: in vivo (Fig. 1b, c, Supplementary Fig. 1a–e, Supplementary Table 1 and Supplementary data 1–**3**)  Supplementary Data 3
Genes (10): RNF43, ZNF536, GPR137C, SEMA3D, LGR4, RBP1, RCBTB2, GRIA1, ANGPT2, NEU4

Column: 41467_2021_22225_MOESM5_ESM.xlsx-Sheet1-Unnamed_135
Caption: in vivo (Fig. 1b, c, Supplementary Fig. 1a–e, Supplementary Table 1 and Supplementary data 1–**3**)  Supplementary Data 3
Genes (10): LHX2, SOX1, LPCAT2, GPR158, LY86, NAPB, PTTG2, ENPP6, ROBO2, CDK5RAP2

Column: 41467_2021_22225_MOESM5_ESM.xlsx-Sheet1-Unnamed_136
Caption: in vivo (Fig. 1b, c, Supplementary Fig. 1a–e, Supplementary Table 1 and Supplementary data 1–**3**)  Supplementary Data 3
Genes (9): GRIN2A, GABRG1, LRRTM2, DENND4B, ASPHD1, LRIG1, RAD51, ATP2A3, NFE2L3

Column: 41467_2021_22225_MOESM5_ESM.xlsx-Sheet1-Unnamed_137
Caption: in vivo (Fig. 1b, c, Supplementary Fig. 1a–e, Supplementary Table 1 and Supplementary data 1–**3**)  Supplementary Data 3
Genes (9): AJAP1, EIF4EBP1, IL23A, GRIP1, CCDC3, SUSD5, CA14, CLIC6, GPR34

Column: 41467_2021_22225_MOESM5_ESM.xlsx-Sheet1-Unnamed_138
Caption: in vivo (Fig. 1b, c, Supplementary Fig. 1a–e, Supplementary Table 1 and Supplementary data 1–**3**)  Supplementary Data 3
Genes (9): RAB3B, TRPV2, HHIP, FBN2, F3, SLCO2B1, GRM7, GNG4, FZD2

Column: 41467_2021_22225_MOESM5_ESM.xlsx-Sheet1-Unnamed_139
Caption: in vivo (Fig. 1b, c, Supplementary Fig. 1a–e, Supplementary Table 1 and Supplementary data 1–**3**)  Supplementary Data 3
Genes (11): COL9A2, CACNA1A, SPTLC2, EDN3, GRM8, BCAR3, PLA2G3, LRP2, LIX1, MAP3K11, RELB

Column: 41467_2021_22225_MOESM5_ESM.xlsx-Sheet1-Unnamed_140
Caption: in vivo (Fig. 1b, c, Supplementary Fig. 1a–e, Supplementary Table 1 and Supplementary data 1–**3**)  Supplementary Data 3
Genes (11): FCGRT, SGK2, P2RY12, LAD1, MAG, SNAI2, PATZ1, ABLIM1, GULP1, ZHX3, LRP4

Column: 41467_2021_22225_MOESM5_ESM.xlsx-Sheet1-Unnamed_141
Caption: in vivo (Fig. 1b, c, Supplementary Fig. 1a–e, Supplementary Table 1 and Supplementary data 1–**3**)  Supplementary Data 3
Genes (11): MCAM, CARMIL1, CPNE7, PAK5, PLAGL1, HAPLN1, SULT4A1, GABRA4, PHLDA3, LRRTM3, PDZRN4

Column: 41467_2021_22225_MOESM5_ESM.xlsx-Sheet1-Unnamed_142
Caption: in vivo (Fig. 1b, c, Supplementary Fig. 1a–e, Supplementary Table 1 and Supplementary data 1–**3**)  Supplementary Data 3
Genes (11): HBG1, GPR176, LINGO3, UACA, LRRC3B, CASR, ANKRD45, SLC2A12, STEAP2, IQGAP1, MEGF11

Column: 41467_2021_22225_MOESM5_ESM.xlsx-Sheet1-Unnamed_143
Caption: in vivo (Fig. 1b, c, Supplementary Fig. 1a–e, Supplementary Table 1 and Supplementary data 1–**3**)  Supplementary Data 3
Genes (11): USP6NL, IL17RD, MOG, NPB, SST, BCAM, SHCBP1, HBG2, ACAA2, LRRN1, SPINT2

Column: 41467_2021_22225_MOESM5_ESM.xlsx-Sheet1-Unnamed_144
Caption: in vivo (Fig. 1b, c, Supplementary Fig. 1a–e, Supplementary Table 1 and Supplementary data 1–**3**)  Supplementary Data 3
Genes (11): C11orf87, CTSK, NUDT4B, LSAMP, HMGCLL1, SERTAD4, MICAL1, SLITRK4, SLC39A12, RASSF3, MYO1D

Column: 41467_2021_22225_MOESM5_ESM.xlsx-Sheet1-Unnamed_145
Caption: in vivo (Fig. 1b, c, Supplementary Fig. 1a–e, Supplementary Table 1 and Supplementary data 1–**3**)  Supplementary Data 3
Genes (11): HS3ST5, LTBP1, PRRX1, MYOT, EHHADH, NUDT4, TMEM145, SBNO2, PRSS12, TMEM176A, CTSS

Column: 41467_2021_22225_MOESM5_ESM.xlsx-Sheet1-Unnamed_146
Caption: in vivo (Fig. 1b, c, Supplementary Fig. 1a–e, Supplementary Table 1 and Supplementary data 1–**3**)  Supplementary Data 3
Genes (10): MISP3, CA4, MYT1, PDE3B, CHRFAM7A, NTSR2, FBLN5, CORO1A, HS6ST2, ARHGDIB

Column: 41467_2021_22225_MOESM5_ESM.xlsx-Sheet1-Unnamed_147
Caption: in vivo (Fig. 1b, c, Supplementary Fig. 1a–e, Supplementary Table 1 and Supplementary data 1–**3**)  Supplementary Data 3
Genes (11): FN1, LYPD6, NINJ2, NPPC, SRGN, HS6ST3, FMN2, NFKBIE, PLA2G4A, SLC1A1, DCXR

Column: 41467_2021_22225_MOESM5_ESM.xlsx-Sheet1-Unnamed_148
Caption: in vivo (Fig. 1b, c, Supplementary Fig. 1a–e, Supplementary Table 1 and Supplementary data 1–**3**)  Supplementary Data 3
Genes (11): NIPAL4, HTR2A, CACNA2D1, DUSP9, RDH5, TFPI, RNF122, PTPRB, EFEMP2, IGFBP7, MAOB

Column: 41467_2021_22225_MOESM5_ESM.xlsx-Sheet1-Unnamed_149
Caption: in vivo (Fig. 1b, c, Supplementary Fig. 1a–e, Supplementary Table 1 and Supplementary data 1–**3**)  Supplementary Data 3
Genes (11): P2RX7, CDC42EP4, CPEB2, CACNG5, MAP9, ARL15, IGF1, SLC16A7, CPLX3, NKX2-2, DBX2

Column: 41467_2021_22225_MOESM5_ESM.xlsx-Sheet1-Unnamed_150
Caption: in vivo (Fig. 1b, c, Supplementary Fig. 1a–e, Supplementary Table 1 and Supplementary data 1–**3**)  Supplementary Data 3
Genes (11): DLG2, OLIG1, IGFBP5, SYT1, MAPK4, GSX1, TTK, SYNJ2, GABRB1, SKAP2, CCL21

Column: 41467_2021_22225_MOESM5_ESM.xlsx-Sheet1-Unnamed_151
Caption: in vivo (Fig. 1b, c, Supplementary Fig. 1a–e, Supplementary Table 1 and Supplementary data 1–**3**)  Supplementary Data 3
Genes (11): OLIG2, ME1, PLK1, CSRP2, OTUD1, RSPO2, IGSF3, LTC4S, ITGB7, SHB, RAB13

Column: 41467_2021_22225_MOESM5_ESM.xlsx-Sheet1-Unnamed_152
Caption: in vivo (Fig. 1b, c, Supplementary Fig. 1a–e, Supplementary Table 1 and Supplementary data 1–**3**)  Supplementary Data 3
Genes (10): PRICKLE1, HVCN1, PPP1R3D, MYO1B, PDGFRA, SLC2A13, ABLIM2, IL13RA2, TBC1D8, MEGF10

Column: 41467_2021_22225_MOESM5_ESM.xlsx-Sheet1-Unnamed_153
Caption: in vivo (Fig. 1b, c, Supplementary Fig. 1a–e, Supplementary Table 1 and Supplementary data 1–**3**)  Supplementary Data 3
Genes (11): LAT2, OR9A2, LBH, HCN3, KCNH2, PPCDC, ITGA8, MEIS2, GJB1, SPSB4, SYT4

Column: 41467_2021_22225_MOESM5_ESM.xlsx-Sheet1-Unnamed_154
Caption: in vivo (Fig. 1b, c, Supplementary Fig. 1a–e, Supplementary Table 1 and Supplementary data 1–**3**)  Supplementary Data 3
Genes (11): TMEM164, OTUD7B, PRSS35, AMOT, PPFIA4, ITGBL1, GFRA2, PLEK, HSD17B7, MFAP3L, C10orf90

Column: 41467_2021_22225_MOESM5_ESM.xlsx-Sheet1-Unnamed_155
Caption: in vivo (Fig. 1b, c, Supplementary Fig. 1a–e, Supplementary Table 1 and Supplementary data 1–**3**)  Supplementary Data 3
Genes (11): EFNA1, GRIN2C, PTPRK, MAF, MGST1, PALM2AKAP2, ARSG, JAKMIP1, SGPL1, CPT2, SOD3

Column: 41467_2021_22225_MOESM5_ESM.xlsx-Sheet1-Unnamed_156
Caption: in vivo (Fig. 1b, c, Supplementary Fig. 1a–e, Supplementary Table 1 and Supplementary data 1–**3**)  Supplementary Data 3
Genes (10): CCDC86, JPH1, COL4A2, EHBP1L1, CEP55, NOL3, IFNGR1, MID1, RHOBTB1, TMEM47

Column: 41467_2021_22225_MOESM5_ESM.xlsx-Sheet1-Unnamed_157
Caption: in vivo (Fig. 1b, c, Supplementary Fig. 1a–e, Supplementary Table 1 and Supplementary data 1–**3**)  Supplementary Data 3
Genes (11): MLC1, RAB4A, ZFPM1, LNX1, PCDH15, KCNA1, SIPA1, SFRP2, TMEM59L, NEK6, IL10RB

Column: 41467_2021_22225_MOESM5_ESM.xlsx-Sheet1-Unnamed_158
Caption: in vivo (Fig. 1b, c, Supplementary Fig. 1a–e, Supplementary Table 1 and Supplementary data 1–**3**)  Supplementary Data 3
Genes (11): PCOLCE2, COL11A1, EFNA3, SHROOM3, KCNAB1, RBM38, PCSK6, MMD2, KCNA3, AGT, SH2B2

Column: 41467_2021_22225_MOESM5_ESM.xlsx-Sheet1-Unnamed_159
Caption: in vivo (Fig. 1b, c, Supplementary Fig. 1a–e, Supplementary Table 1 and Supplementary data 1–**3**)  Supplementary Data 3
Genes (11): ZBTB7B, MMP28, CX3CR1, VASH2, MTMR11, PDE6B, JOSD2, KCNA4, ETS1, MKI67, SORCS2

Column: 41467_2021_22225_MOESM5_ESM.xlsx-Sheet1-Unnamed_160
Caption: in vivo (Fig. 1b, c, Supplementary Fig. 1a–e, Supplementary Table 1 and Supplementary data 1–**3**)  Supplementary Data 3
Genes (11): MOXD1, DZIP1L, LMO2, RASGEF1B, DLX2, PHLDB1, KCNA6, PYCR1, LSR, DPY19L3, CENPE

Column: 41467_2021_22225_MOESM5_ESM.xlsx-Sheet1-Unnamed_161
Caption: in vivo (Fig. 1b, c, Supplementary Fig. 1a–e, Supplementary Table 1 and Supplementary data 1–**3**)  Supplementary Data 3
Genes (11): TMEM123, MRO, FAT3, HIF3A, SALL3, RGS5, GALNT6, PIEZO2, ITGAM, KCNB2, ARHGEF5

Column: 41467_2021_22225_MOESM5_ESM.xlsx-Sheet1-Unnamed_162
Caption: in vivo (Fig. 1b, c, Supplementary Fig. 1a–e, Supplementary Table 1 and Supplementary data 1–**3**)  Supplementary Data 3
Genes (10): PLEKHG3, MSX1, CCDC80, HOOK3, FIGN, IRAG1, USP29, PIR, TNFRSF1A, KCND2

Column: 41467_2021_22225_MOESM5_ESM.xlsx-Sheet1-Unnamed_163
Caption: in vivo (Fig. 1b, c, Supplementary Fig. 1a–e, Supplementary Table 1 and Supplementary data 1–**3**)  Supplementary Data 3
Genes (10): KIF11, SDC4, FSTL5, MSI2, HEBP1, NAGLU, POPDC3, KCND3, TOP1MT, ARHGAP5

Column: 41467_2021_22225_MOESM5_ESM.xlsx-Sheet1-Unnamed_164
Caption: in vivo (Fig. 1b, c, Supplementary Fig. 1a–e, Supplementary Table 1 and Supplementary data 1–**3**)  Supplementary Data 3
Genes (10): MT1G, SLC45A3, SLC6A17, ENG, OAF, SYNGR2, PLPP4, MEGF11, NELL2, KCNH1

Column: 41467_2021_22225_MOESM5_ESM.xlsx-Sheet1-Unnamed_165
Caption: in vivo (Fig. 1b, c, Supplementary Fig. 1a–e, Supplementary Table 1 and Supplementary data 1–**3**)  Supplementary Data 3
Genes (9): PLXND1, POFUT3, CD53, TES, RTN4, PPP1R14A, CHRDL1, SPRED2, MYO10
